Paper: PMC7500314
Gene lists read by software from the paper's tables and supplementary files (Rummagene). Names were converted to human gene symbols, whatever the organism studied; row order is not kept.

Column: Table_2.XLSX-Sheet1-immuneGene
Caption: results of the correlation analysis of immune-related lncRNA and immune genes are shown in **Supplementary File S2**  Immune-related lncRNAs were identified using the correlation analysis (Correlation > 0.5, P-value < 0.01)  Click here for additional data file
Genes (119): C1QBP BCL2 GZMA CD3E TRAF2 NCF4 BCL10 IGSF6 MAP4K1 CCL21 EBI3 NOTCH2 CCL19 PRKRA TARBP2 SEMA7A CD24 CKLF CD86 PDCD1 S1PR4 TCF12 CX3CL1 ELF4 NCOA6 TRAF6 ATP6V0A2 CD96 CTSW CD2 ANXA11 IL7R CD83 TNFRSF14 RUNX1 GTPBP1 TCF7 FCGR1A HELLS WAS CCR2 AQP9 CDK6 UBE2N GPR183 SIT1 SOCS5 PTPRC CD79B CHST4 CDC42 HDAC4 ETS1 DOCK2 MALT1 KMT2A LIG1 SLA2 APOBEC3G SP2 LTB4R IL18BP ZAP70 IL2RG PSMB10 ACIN1 DPP8 SYK ACVR2A SART1 IRF8 CD276 CMKLR1 FYB1 CST7 ADGRE5 SPI1 CCL5 RPS19 JAG2 DPP4 KAT6A ARHGDIB LIG3 LST1 LY86 CCL18 CALCA CD79A TGFB1 CXCR4 TNFRSF4 NCK2 IL16 HCLS1 MIA3 CCL2 IL18 KAT8 YTHDF2 CCL4 LDB1 MAP3K7 LCK NCK1 CD3D RFX1 CIITA TRIM22 CTLA4 BCAR1 CCR5 LCP2 SEMA4D GLMN ITGB2 HDAC7 INHA SIRPG
